Paper: PMC10965444
Source: Rummagene, which extracts columns of genes from supplementary tables. Genes are given as human symbols even where the study used another organism, and not in the table's order.

Column: 43018_2023_710_MOESM2_ESM.xlsx-Table_S1-Unnamed_33
Genes (42): ABCC6 ARL8B BRD1 CDC25A CDK13 CLDN6 DCAF13 DHX29 EHMT1 EIF4H FOXD4L1 FTH1 FUS GCAT HMGN1 HNRNPCL1 IGSF3 INPP5A KMT2B KRT18 MAD1L1 MED15 MTMR9 MYO9B NAA30 NUTM2A NUTM2B OR10G2 OR2M3 PAX3 PBX2 PLCB3 RAB14 RASA4B RASGRP3 TAF1L TBC1D9B TFAP2A TIMM50 TRIM48 TSC2 ZBTB10

Column: 43018_2023_710_MOESM2_ESM.xlsx-Table_S2-Unnamed_1
Genes (211): ABCF1 ABR ACP5 AFG3L2 ALG8 AMDHD2 ANKRD39 ANKRD9 ANXA5 AP5B1 ARMC9 ARSG ASAP1 ATP5PF ATP6V0C ATP6V1B2 ATP6V1E1 ATP8B2 BAG6 BCL2L13 BFAR BIN3 BRI3 BTBD9 C19orf12 C5orf22 C6orf47 CA14 CABLES1 CD81 CDK2 CDS2 CHSY3 CITED1 CLCN7 COMMD5 COMMD9 CPEB2 CRTAP CS CSNK2B CTSZ CYP27A1 DEXI DNAJA4 DSTYK DUSP22 DUSP3 EFHD1 EGFL8 ELFN1 ETV5 FAM167B FAM174C FAM53B FAM78A FHIT FIS1 FMN1 FNDC10 FZD9 GANC GATB GBA1 GLMP GNPDA1 GNPTAB GPAA1 GPANK1 GPAT4 GPNMB GPR137B GPR143 GPR161 GPRC5B GRINA GRK3 GYG2 GYPC HABP4 HDAC4 HEXA HGH1 HIGD2A HMGXB3 HPS1 HPS4 HS1BP3 HSBP1L1 HSD17B14 HSF1 IL17D ILKAP ILRUN INTS9 ITGB1BP1 ITPKB KCNAB2 LDB3 LHFPL2 LONP2 LONRF1 LRMDA LRRC39 LYSET MAF1 MAP2K2 MAP2K5 MAPK8IP2 MCOLN1 METTL16 METTL9 MFSD12 MIMS2 MITF MPV17 MRPL44 MYO10 MYO5A NANOS1 NARF NARS2 NDUFS3 NEIL2 NFATC1 NFKBIL1 NR4A3 NT5DC3 NTAN1 OSTM1 OVCA2 P2RX4 PARVB PFKFB2 PI4KB PINX1 PIP4K2A PLEKHH1 PLXNC1 PMEL PNMA6A PPARGC1B PPP1R11 PPT2 PTDSS1 PTP4A3 PUF60 PYURF R3HCC1L RAB32 RAB38 RAB3IL1 RAB5B RABGGTA RASGRP3 RENBP RETREG2 RFLNB RGS20 RNASEK RPS20 RTTN S100A1 SAMM50 SDCBP SERPINF1 SETDB2 SFXN4 SLC25A11 SNX17 SOCS6 SORBS1 SORT1 SOS1 SPNS1 SSU72 ST3GAL4 ST3GAL6 STAM STRADB STX7 TBC1D16 TBC1D7 TCEAL8 TDRD7 TFAP2A TMEM117 TMEM120A TMEM229B TMEM268 TMEM60 TNFRSF14 TOMM7 TSPAN10 TTC7B TXN2 TYRO3 TYRP1 UAP1L1 VARS1 VAT1 VEGFB VLDLR VPS18 VPS52 VPS53 WDR81 ZBTB9 ZFYVE1 ZFYVE26 ZNF106

Column: 43018_2023_710_MOESM2_ESM.xlsx-Table_S2-Unnamed_7
Genes (119): A4GALT ABCC3 ACKR4 AKTIP ALCAM ANGPTL4 APOL6 AQP3 AREG ARHGEF28 ARTN BCL2L11 BMAL2 C12orf75 C19orf33 CA2 CASS4 CCL20 CD24 CDCP1 CERKL CFAP92 CLDN4 CXCL2 DCBLD1 DENND11 DHRS3 DLG3 EDN1 EHF ELAPOR1 EPCAM ERRFI1 F3 FAAH2 FHAD1 FILIP1L G0S2 GBP1 GJB3 GK5 GLIPR1 GLIS3 GLT8D2 GPR39 GSDMB HRH1 IFT80 IL15 IL18 IL1B IL22RA1 KCNK6 KIAA0040 KRT81 KRT86 LAMC2 LEPR LIF LMO7 LNX1 LPAR1 MACC1 MAPK13 MARVELD3 MB MFAP4 MFSD6 MICAL2 NEBL NHS NPNT NRP1 OSR1 PCNX2 PCSK5 PHC3 PLAC8 PLXDC2 PRKCI PROC PRR15 PRTFDC1 PTPN6 PTPRE RAB27B RFFL S100A14 SFN SLC12A8 SLC16A14 SLC38A1 SLC46A3 SLC9A7 SLFN11 SMIM3 SP6 SPINT2 SPOPL ST14 STEAP2 SUSD4 TACSTD2 THBS1 TMEM154 TMEM200A TMEM45B TMSB4X TNC TNFAIP2 TNFRSF10A TNFSF10 TPRG1 TRIM29 TRIM59 TSC22D1 TSPAN2 TSTD1 VCAN

Column: 43018_2023_710_MOESM2_ESM.xlsx-Table_S5-Unnamed_18
Genes (83): ABCA3 ACTA2 ALCAM ALG10B ALX4 ANOS1 ANXA1 APLN ARFGEF3 ARHGDIG AS3MT B4GALNT1 BTG1 C1orf116 CAVIN1 CD68 CDKN1C CDKN2B CHLSN CORO2B CREBRF CRTAC1 CYFIP2 DNAJC6 ENO3 ERBB3 FAXDC2 FBN2 FOXO1 FRMD4B GAL H2AC6 H3C6 HDAC9 HMOX1 HPCAL4 HSPA1B IDH1 JMY KLF5 KLHL24 LAMA3 LZTS1 MAP2 MGAT3 MPZ MRPL41 MYLK MYOF NBL1 NKD1 NME1 NQO1 PDF PGF PHLDA2 PIANP PIK3IP1 PLEKHH1 PLXNA2 PPDPF PPP1R9A PRDM8 PSMB10 PTCHD4 RASGRF1 RCAN2 RHOBTB3 SATB1 SCN9A SEMA3A SLC2A4RG SORBS1 SPP1 SREBF1 SSBP4 SSX1 STUM TSPAN18 TUBB4A TXNIP VWA1 ZNF608

Column: 43018_2023_710_MOESM3_ESM.xlsx-Fig_1-Unnamed_5
Genes (946): AAAS AAR2 AARSD1 AATF ABCC11 ABCD1 ABCF1 ABHD14B ABHD17A ABL1 ABR ACIN1 ACP5 ACTG1 ACTMAP ADCK1 ADSS1 AFG3L2 AGPAT2 AGPAT3 AHCY AHCYL2 AHRR AKT1 AKT1S1 ALG1 ALG8 ALG9 ALKBH7 AMBRA1 AMDHD2 ANKRD39 ANKRD53 ANKRD9 ANXA5 AP2A1 AP3D1 AP5B1 AP5S1 AP5Z1 APOBEC3C ARFGAP1 ARFGAP2 ARHGDIA ARID5A ARID5B ARL2 ARMC9 ARRB1 ARSG ART5 ASB6 ASPSCR1 ATAD3A ATG13 ATG2A ATG9A ATIC ATP10A ATP13A1 ATP5MC2 ATP5MF-PTCD1 ATP5PF ATP6V0C ATP6V1E1 B3GAT3 BABAM2 BAG6 BAHCC1 BCL2L13 BCS1L BET1L BFAR BIN3 BIRC7 BNC2 BRI3 BSG BTBD2 BTBD9 BTF3 BYSL C11orf24 C11orf96 C12orf76 C14orf93 C19orf12 C5orf22 C6orf47 C9orf85 CA14 CABLES1 CAND2 CCDC102A CCDC124 CCDC127 CCDC154 CCDC159 CCDC22 CCDC8 CCDC86 CCDC97 CCNB1IP1 CCNI CCS CCT3 CD320 CD44 CD63 CD79B CD81 CDK11B CDK2 CDKN1C CDPF1 CDS2 CFAP410 CHAC1 CHCHD5 CHD3 CHID1 CHP1 CHSY3 CIC CIMAP1C CINP CIRBP CIROZ CITED1 CIZ1 CKMT2 CLASRP CLCN7 CLPTM1 CMTR1 CNNM1 CNNM3 CNPPD1 COG1 COMMD5 COMMD9 COX7A2L CPEB2 CREBL2 CRTAC1 CRTAP CRYL1 CS CSK CSNK2A2 CSNK2B CTDNEP1 CTDP1 CTDSP1 CTNS CTSF CTSZ CUEDC2 CUL7 CUL9 CUTA CYB5D2 CYGB CYP27A1 DBNDD1 DCAKD DCPS DCTD DCTN1 DDB1 DDRGK1 DDX28 DDX41 DDX51 DDX54 DEAF1 DELE1 DEXI DHRS7B DHX37 DIABLO DIP2C DIRAS1 DIS3L2 DMAC2 DNAJA4 DNAJB12 DNAJC11 DNAJC4 DOHH DOLK DPH1 DPH6 DPP7 DRG2 DUS3L DUSP22 DUSP3 DVL2 DVL3 ECSIT EEF1D EEF1G EEF2 EFHD1 EGFL8 EI24 EIF1 EIF2D EIF3C EIF3D EIF3E EIF3F EIF3G EIF3K EIF3L EIF4A1 EIF4B EIF4EBP3 ELFN1 ELP5 ELP6 EMCN EML3 ENTREP1 EPS15L1 ERCC1 ERCC2 ESPNL ESS2 EVA1B EXOC3 EXOC7 EXTL1 F7 FAHD2A FAHD2B FAM174B FAM174C FAM234A FAM53B FAM78A FARSA FAU FBXW5 FBXW8 FERMT3 FGF9 FHIT FIS1 FLII FLYWCH1 FMN1 FN3K FNBP1 FNDC10 FOXO4 FUZ FXR2 FZD9 G6PC3 GAB2 GABARAP GANC GATAD2A GATB GATD1 GBA1 GBGT1 GGA1 GGA3 GHDC GIT1 GLB1L GLMP GMPR GNG7 GNPDA1 GPAA1 GPANK1 GPAT4 GPATCH3 GPR137B GPR143 GPR150 GPR153 GPR161 GPR37 GPRC5B GPS2 GPSM1 GPSM3 GRAMD1A GRINA GRK3 GRWD1 GSTA4 GSTM4 GTF2F1 GTF2H1 GTPBP1 GYG2 GYPC GYS1 H2AC25 HABP4 HACD1 HACL2 HAGHL HARS1 HDAC4 HDAC5 HECTD1 HEXA HEXIM2 HGH1 HGS HIGD2A HMG20B HMGXB3 HNRNPUL2 HPS1 HPS6 HS1BP3 HSBP1L1 HSD17B14 HSF1 HSPB2 HSPB7 HTT IDH3B IDH3G IFT172 IGBP1 IGHMBP2 IL11RA IL17D ILKAP ILRUN IMP3 IMPDH2 INO80B INPP5K INTS9 IP6K1 IPO13 IQCK IRF4 IRX6 ISYNA1 ITGB1BP1 ITPK1 ITPKB JRK KANSL3 KAT14 KAT5 KATNB1 KCNAB2 KCNJ12 KCNQ4 KCNQ5 KDM8 KIAA0930 KIAA1614 KIF1C KIT KLHDC3 KLHDC8B KLHL21 KLHL22 KLHL30 KPTN L3MBTL2 LARP1 LCMT1 LDB1 LDB3 LENG9 LETMD1 LGALS3BP LGI3 LHFPL2 LIAS LMF1 LMF2 LMNA LNP1 LONP2 LONRF1 LRCH4 LRFN1 LRMDA LRRC14 LRRC3 LRRC39 LRRN4CL LRSAM1 LYRM4 LYSET LZTS2 MACROD1 MAD1L1 MAF1 MAL MAML3 MAN2B1 MAP2K2 MAP2K5 MAP2K7 MAP3K11 MAPK8IP2 MARK4 MARVELD1 MAX MBD3 MCOLN1 MCRIP1 MECR MED12 MED15 MED16 MED9 MEIS3 MEPCE METTL16 METTL9 MFF MGAT1 MGAT5 MGAT5B MGRN1 MIB2 MICAL1 MIMS2 MITF MLIP MLLT1 MLPH MLST8 MMP17 MMS19 MNMIP1 MNT MPRIP MPV17 MRM1 MRM3 MRPL10 MRPL2 MRPL23 MRPL44 MRPL45 MRPS18A MRPS18B MRPS27 MTFR1L MTHFD1L MTHFR MTHFSD MTSS2 MVB12A MXI1 MYBBP1A MYG1 MYL5 MYO10 MYO1C MYO1D MYO9B NACA NAGLU NANOS1 NARF NARS2 NAT14 NAT9 NATD1 NAV2 NCKAP5L NCOR2 NDUFA10 NDUFS3 NDUFS7 NDUFV1 NDUFV3 NECAB2 NEIL2 NEK9 NENF NEO1 NEURL2 NFATC1 NFKBIL1 NHEJ1 NHLRC1 NINJ1 NLE1 NLRX1 NME2 NMNAT1 NOA1 NOAZFP NOB1 NOC4L NOL12 NOP53 NOX5 NPRL3 NR1H2 NR4A3 NSMCE1 NT5DC3 NT5M NTAN1 NUDT14 NUDT18 NUP214 OCA2 OPA3 OSBPL9 OSTM1 OVCA2 OXA1L P2RX4 P2RX7 PABPC4 PANK4 PARVA PARVB PCBP2 PCIF1 PDE6G PELI3 PELP1 PEMT PEPD PES1 PEX16 PEX6 PFAS PFKFB2 PFKL PGAP2 PGLS PHB2 PHETA2 PHF23 PHLPP1 PI4KB PICK1 PIGP PINX1 PIP4K2A PIR PITRM1 PKN1 PKNOX2 PLA1A PLD6 PLEKHA2 PLEKHA5 PLEKHH1 PLEKHM2 PLPP7 PLXNC1 PMEL PMPCA PNMA3 PNMA6A POLDIP3 POLL POLR1A POLR1E POLR2L POLR3H PPARGC1B PPP1R11 PPP1R12C PPP1R37 PPP2R1A PPP2R5D PQBP1 PRKAG1 PRKCSH PRKG2 PRMT2 PRMT7 PRPF6 PRR5 PRRC2A PRRT4 PRX PSKH1 PTDSS1 PTDSS2 PTP4A3 PTPN23 PTPRJ PTRHD1 PTTG1IP PUF60 PWWP2B PYGL PYURF R3HCC1L RAB24 RAB32 RAB38 RAB3D RAB3IL1 RAB5B RABGGTA RACK1 RAD23A RADIL RANBP3 RAPGEF1 RASGRP3 RBP7 RELA RENBP RETREG2 REXO4 RFLNB RGS12 RGS20 RIN3 RING1 RNASEK RNF31 RNF40 RNH1 RNPEPL1 RPAP1 RPL10 RPL10A RPL12 RPL13 RPL13A RPL14 RPL18 RPL18A RPL19 RPL22 RPL23 RPL23A RPL27A RPL29 RPL3 RPL30 RPL31 RPL32 RPL35 RPL36 RPL36A RPL36AL RPL37 RPL37A RPL38 RPL4 RPL41 RPL7 RPL7A RPLP1 RPLP2 RPS10 RPS11 RPS12 RPS13 RPS14 RPS15 RPS16 RPS17 RPS18 RPS19 RPS2 RPS20 RPS23 RPS25 RPS28 RPS29 RPS3 RPS4X RPS5 RPS6KA4 RPS8 RPS9 RPTOR RPUSD2 RPUSD4 RRP1 RRS1 RTF2 RTN4RL1 RTTN RUVBL2 RXRB S100A1 SAFB SALL4 SAMD4A SAMM50 SARS2 SART1 SAT2 SCAF1 SCAMP4 SCYL1 SEC14L5 SELENOH SENP3 SERINC4 SERPINF1 SETDB2 SF1 SF3A2 SFXN4 SGCD SGF29 SGSH SGSM2 SGTA SHARPIN SIAH1 SIGIRR SIRPA SLC12A4 SLC15A4 SLC18B1 SLC19A1 SLC25A11 SLC25A3 SLC25A6 SLC27A1 SLC2A4 SLC35A4 SLC35H1 SLC38A7 SLC3A2 SLC61A1 SLC66A1 SLC66A2 SLC6A17 SLC7A4 SLC7A5 SLX9 SMARCAL1 SMCR8 SMYD4 SMYD5 SNAP29 SNAPC2 SND1 SNED1 SNRNP35 SNTA1 SNU13 SNX12 SNX17 SOCS6 SORBS1 SORBS3 SORT1 SOS1 SPAG7 SPATA20 SPNS1 SPPL3 SRM SSH2 SSU72 ST3GAL1 ST3GAL4 ST7L STAM STAT5A STAT6 STK11IP STK16 STK32A STRADA STRADB STX7 SUFU SUGP1 SUPT4H1 SUPT6H SWAP70 SYDE1 SYNGR1 TAB1 TAF15 TAF6L TANGO2 TBC1D13 TBC1D16 TBC1D20 TBC1D22A TBL3 TBX2 TCEAL8 TCF25 TDRD3 TDRD7 TECPR2 TFAP2A TFAP4 TFIP11 TFPT TGFBRAP1 THAP8 TIAM2 TIGD5 TIMM50 TIMP2 TMEM101 TMEM117 TMEM120A TMEM127 TMEM129 TMEM147 TMEM161A TMEM18 TMEM185A TMEM200C TMEM201 TMEM219 TMEM250 TMEM268 TMEM60 TMEM98 TNFRSF14 TOLLIP TOM1 TOMM7 TOP1MT TOP3B TPGS1 TPRN TRAF2 TRAF3IP2 TRAF7 TRAPPC12 TRAPPC9 TRIM32 TRIOBP TRMT1 TSNARE1 TSPAN10 TSPAN4 TSR3 TTC7B TUBA8 TUBGCP2 TUT1 TXN2 TYRO3 TYRP1 TYSND1 UAP1L1 UBA52 UBALD1 UBE2G2 UBE2M UBE2V1 UBE4B UBL7 UBOX5 UBXN1 UBXN6 UCK1 UNC45A UNK UQCRB URB1 URM1 UROS USE1 USF2 USP51 VAC14 VARS1 VARS2 VAT1 VDAC2 VEGFB VIPAS39 VLDLR VPS11 VPS18 VPS28 VPS33B VPS35L VPS4A VPS51 VPS52 VPS53 WDFY1 WDR24 WDR25 WDR74 WDR81 WDR91 WFDC1 WHR1 WHRN WTIP WWP2 XAB2 XRCC1 YBEY YIPF3 YJU2 ZBTB45 ZBTB9 ZC3H10 ZC3H3 ZC3H4 ZC3H7B ZDHHC4 ZFAND3 ZFP41 ZFTRAF1 ZFYVE1 ZFYVE26 ZNF106 ZNF16 ZNF2 ZNF280B ZNF362 ZNF408 ZNF414 ZNF469 ZNF496 ZNF517 ZNF526 ZNF581 ZNF696 ZNF704 ZNF749 ZNF768 ZNF777 ZNF79 ZNF875 ZSWIM9

Column: 43018_2023_710_MOESM3_ESM.xlsx-Fig_1-Unnamed_38
Genes (410): ABHD18 ABHD5 ADAM19 ADAM8 ADAM9 ADAMTS12 ADAMTS4 ADAMTS9 ADCY4 ADGRG6 AHR AKAP5 AMMECR1 ANKRD49 ANXA1 APOL6 APPL1 ARAP2 ARHGAP18 ARHGAP26 ARHGEF3 ARID4B ARL11 ARL13B ARL5B ARL6 ARMC8 ASNS ATG12 ATP8B4 ATR B4GALT4 BCAP29 BCL10 BCL2A1 BCL2L11 BIRC2 BLTP3B BMP6 BTLA BZW1 C3orf80 CASK CASP10 CASS4 CCAR1 CCDC112 CCDC18 CCDC34 CCL22 CCNL1 CCP110 CD69 CEBPG CENPE CEP295 CEP44 CEP57L1 CEP70 CEP83 CEP97 CERKL CHIC2 CHMP2B CHN1 CIP2A CLEC7A COL12A1 COMMD2 COMMD8 CSF2RB CSRNP1 CTLA4 CTTNBP2NL CYSLTR1 CYTIP DBR1 DBT DCK DCLRE1C DCUN1D1 DENND1B DNTTIP2 DOCK4 DPT DPYD DTWD1 DTX3L DUSP10 EAF2 ECT2 EGR1 EIF4E ELMOD2 ENAH EOGT EPHA3 EPSTI1 ERGIC2 ERLEC1 ETAA1 EVI2A EXOC6 F2R FAM111A FAM133B FAM241A FAM3C FAM76A FBXL3 FBXO45 FGF2 FGR FHAD1 FPGT FRMD4B FYTTD1 G2E3 GASK1B GBP1 GBP2 GBP3 GBP4 GCA GK5 GLIPR1 GOLIM4 GOLT1B GPATCH2 GPR132 GPR155 GPR183 GPR65 GRPEL2 GSAP GSKIP HCFC2 HMGB2 HNRNPH1 HOMER1 HOXA1 HOXA3 HOXA4 HOXA5 HOXB2 HOXB3 HOXB4 HOXB7 HOXD8 HYCC2 IFI44 IFIH1 IFT57 IFT80 IL12A IL15 IL18RAP IL27RA IL6 IL7 INSIG2 IPCEF1 IQCB1 ITGA4 ITGA6 JADE3 KATNBL1 KBTBD8 KIAA0040 KIF27 KLHL5 KLRC1 KLRD1 KRAS KTN1 LAMB1 LBR LCLAT1 LCP1 LEF1 LIF LILRB1 LIMS1 LIN54 LIN7C LMBRD2 LMLN LRRC40 LRRCC1 LZTFL1 MAGI3 MALT1 MAN1A2 MAP3K2 MAP3K7 MAPK6 MATCAP2 MBD4 MBNL1 MBNL3 MCL1 MCTP1 MFN1 MFSD6 MFSD8 MIER1 MIGA1 MIS18BP1 MISO1 MMD MMP25 MOB4 MPHOSPH10 MSRB3 MTF2 MTHFD2L MYNN NCEH1 NEK7 NFATC2 NFKBIA NFKBIZ NFXL1 NLRP1 NMD3 NSUN3 NUP42 NUP54 ODR4 OFD1 ORC4 OSBPL11 OSM PARP14 PARP15 PARP9 PCNX2 PDCD10 PDK1 PELI1 PEX13 PEX3 PGM2L1 PGM3 PHACTR2 PHC3 PHEX PHF6 PHLPP2 PHTF2 PI4K2B PIAS1 PIBF1 PIK3C2B PIK3CA PIK3R3 PNP POC1B POU2AF1 PPIG PPIL4 PPP1R12A PPP1R15B PPP1R2 PPP6R3 PRKAA1 PTPN22 PTPN6 PTPRC PTPRE PUS7L PYROXD1 RAB22A RAB23 RAB33B RAB5A RAB7B RAD50 RAP2C RASA2 RBM41 RECQL REEP3 RGS1 RGS18 RIGI RIOK3 RLIG1 RNF138 RNF168 ROR1 RPAP2 RPAP3 RPE RSAD2 RSRC1 RUNX1 RUNX2 SAMSN1 SANBR SASS6 SCAF11 SCYL2 SEC22A SEC24D SEC62 SELE SELENOT SENP5 SERP1 SFXN1 SGO2 SHOX2 SIKE1 SIPA1L1 SKAP2 SKIL SLC33A1 SLC38A2 SLC44A1 SLC9A7 SLCO3A1 SLFN11 SLMAP SMC4 SMC5 SMIM3 SNX4 SOCS3 SPAG1 SPOPL SPPL2A SREK1 SRP9 SRSF11 SSX2IP ST8SIA4 STK17A STK17B STXBP3 SUZ12 TANK TASL TASOR TBC1D23 TBCCD1 TDG TDRKH TENT5A TENT5C THAP1 THAP2 THAP5 THBS1 THBS2 TIPARP TMED5 TMEM106B TMEM123 TMEM170A TMEM41A TMPO TMSB4X TMTC2 TMTC3 TNC TNFAIP3 TNFAIP8 TNFSF13B TNIK TPD52 TRIP11 TRMT11 TSC22D1 TSC22D2 TSHZ3 TWSG1 U2SURP UBA3 UBA5 UBA6 UBTD2 UBXN4 UFM1 USP1 USP53 VEZT XAF1 XRN1 YAF2 YES1 ZBTB11 ZBTB8A ZCCHC10 ZDHHC20 ZDHHC21 ZMYM1 ZNF107 ZNF195 ZNF260 ZNF267 ZNF292 ZNF639 ZNF644 ZNF674 ZNF675 ZNF700 ZNF765 ZNF92 ZNRF2

Column: 43018_2023_710_MOESM13_ESM.xlsx-Extended_Data_Fig_1-Unnamed_19
Genes (483): ABCB8 ABCF1 ABI1 ABL2 ABR ACP5 ADAM23 ADIPOR2 AFG3L2 AGPAT1 ALG8 AMDHD2 ANKRD39 ANKRD9 ANXA5 AP5B1 APC APOE ARMC1 ARMC9 ARMH4 ARSG ASAH1 ASAP1 ATP5PF ATP6V0A1 ATP6V0A4 ATP6V0C ATP6V1A ATP6V1B2 ATP6V1C1 ATP6V1E1 ATP6V1H ATP8B2 AUP1 AVPI1 BAG2 BAG4 BAG6 BAIAP2L2 BCAS3 BCL2 BCL2L13 BDH2 BFAR BLOC1S5 BOLA2 BOLA3 BPHL BRI3 BTBD3 BTBD9 BTG3 BTN2A2 C18orf21 C19orf12 C1orf198 C1orf21 C5orf22 C6orf47 C6orf89 C8orf82 CA14 CAB39L CABLES1 CAPN3 CAPZA1 CC2D2A CCDC167 CCDC43 CCNG1 CD81 CDIP1 CDK2 CDK5R1 CDS2 CDYL CENPA CERS1 CFAP97 CHCHD10 CHPT1 CHST10 CHSY3 CISD2 CITED1 CLCN7 CNNM2 CNPY3 COMMD5 COMMD9 COQ10B CPEB1 CPEB2 CRADD CREM CRTAP CRYAB CS CSNK2B CTNNB1 CTSZ CYP27A1 CYP2U1 DEXI DNAJA4 DOCK7 DSTYK DUSP22 DUSP3 E2F3 E2F5 E2F6 EFHD1 EGFL8 ELFN1 ELOC ELP3 EMC3 ENO3 ENTPD1 EPB41L3 EPS15 ESCO1 ESCO2 ETV5 EXOC2 EXOSC4 FABP3 FAM13B FAM167B FAM174C FAM53B FAM78A FAM89A FHIT FIS1 FKBPL FMN2 FNDC10 FNIP2 FOXF2 FOXRED2 FZD9 GALM GALT GANC GAREM2 GATB GBA1 GEMIN6 GFER GGA2 GJA3 GLMP GNAI1 GNPDA1 GNPTAB GPAA1 GPANK1 GPAT4 GPM6B GPNMB GPR137B GPR143 GPR161 GPR19 GPRC5B GREB1 GRINA GRK3 GSTO1 GTF3C2 GYG2 GYPC H2AZ1 HABP4 HADHA HADHB HAX1 HDAC4 HEXA HGH1 HIGD2A HLX HMGXB3 HNRNPLL HOXD1 HPS1 HPS4 HRK HS1BP3 HSBP1L1 HSD17B14 HSF1 HSF4 HTR2B HTRA2 IFT81 IL17D ILKAP ILRUN IMPA1 INPP4B INTS9 ITGB1BP1 ITPKB KCNAB2 KCTD20 KLF15 LAMA1 LAPTM4B LDB3 LHFPL2 LNPK LONP2 LONRF1 LRMDA LRRC39 LSM2 LYSET LYSMD1 MAD2L1BP MAF1 MAP2K2 MAP2K5 MAPK14 MAPK8IP2 MBLAC2 MCC MCOLN1 MDH1 MEF2C MERTK METTL16 METTL23 METTL9 MFSD11 MIMS2 MITF MKKS MLANA MMP24OS MOB3B MPV17 MRPL35 MRPL40 MRPL44 MRPS28 MTDH MYO10 NAGPA NANOS1 NARF NARS2 NDUFAF3 NDUFAF5 NDUFAF6 NDUFAF8 NDUFB9 NDUFS3 NEDD4L NEIL2 NEU1 NFATC1 NFKBIL1 NICOL1 NNT NOCT NOL7 NOP10 NR4A1 NR4A3 NRBF2 NT5DC3 NTAN1 ORAI1 OSBPL1A OST4 OSTM1 OVCA2 P2RX4 PABPC1 PAG1 PARVB PDCD4 PDK4 PDLIM3 PERM1 PFKFB2 PHACTR1 PI4KB PIGA PIGH PIK3CB PINX1 PIP4K2A PIP4P2 PLEKHB2 PLEKHH1 PLXNC1 PMEL PNMA6A POR PPARGC1B PPIL1 PPM1K PPP1R11 PPP2R2A PPP2R3A PPT2 PPTC7 PRAME PREB PRKAR1A PROS1 PRXL2A PTDSS1 PTP4A3 PTRH2 PUF60 PYURF QDPR R3HCC1L RAB27A RAB29 RAB32 RAB33A RAB38 RAB3IL1 RAB5B RABGGTA RASGRP3 RASSF3 RBPMS2 RENBP RETREG2 RFLNB RGS20 RHOQ RMDN1 RNASEK RNF122 RNF14 RNF5 RPL8 RPS20 RPUSD3 RRP36 RTTN RXYLT1 S100A1 SACM1L SAMM50 SCARB1 SCARF2 SDCBP SELENOW SEMA6A SERPINF1 SETDB2 SFXN4 SGTB SH3PXD2B SIGMAR1 SLC16A6 SLC19A2 SLC25A11 SLC25A25 SLC25A32 SLC25A44 SLC35B2 SLC35F6 SLC6A15 SLC7A8 SMIM13 SMIM29 SMIM30 SNAI2 SNX17 SNX25 SNX8 SOAT1 SOCS6 SORBS1 SORT1 SOS1 SOX6 SPIRE1 SPNS1 SRD5A3 SRRD SS18L1 SSU72 ST13 ST3GAL4 STAM STARD7 STOM STRADB STX7 STXBP6 SWT1 SYNE1 TAF11 TAOK3 TBC1D14 TBC1D16 TBC1D7 TCEAL8 TCFL5 TDRD7 TEX264 TFAP2A TGS1 TIMM13 TIPRL TMC6 TMCC2 TMEM117 TMEM120A TMEM192 TMEM229B TMEM268 TMEM33 TMEM60 TMEM64 TMEM67 TNFRSF14 TOMM7 TRAK2 TRIP6 TSLIG3A TSPAN10 TTC7B TTYH3 TUBB4A TXN2 TXNL4A TYRO3 TYRP1 UAP1L1 UBAP1L UBE2D2 UBE2Q1 UBXN2A UBXN8 UQCC2 UQCC5 UQCRQ USP32 VARS1 VAT1 VCPIP1 VEGFB VGF VLDLR VPS18 VPS26C VPS41 VPS52 VPS53 VXN WASHC5 WASL WDR26 WDR81 WSB2 YTHDF3 YWHAZ ZBED3 ZBTB10 ZBTB9 ZC3H12C ZC3H13 ZC3H7A ZCCHC9 ZFYVE1 ZFYVE16 ZFYVE26 ZKSCAN4 ZNF106 ZNF706

Column: 43018_2023_710_MOESM13_ESM.xlsx-Extended_Data_Fig_1-Unnamed_43
Genes (213): ABCA10 ACKR4 AGAP5 AKTIP ALOX12 ANGPTL4 AOPEP APOL6 ARL17B AVIL BCAR1 BCL2L11 BDH1 BRD7 BRICD5 C12orf75 C15orf62 C2CD2 CACNB2 CAMK1 CARD9 CASS4 CCDC200 CCDC39 CCDC57 CCDC81 CCL20 CD74 CDK10 CERKL CFAP157 CFAP73 CHAD CHD2 CIDEB CLDN6 CPQ CRACR2A CST7 CXCR5 CYBRD1 DCBLD1 DCDC2B DCST1 DCUN1D2 DENND11 DHRS3 DNAH17 DNAJB7 DND1 DNHD1 DOCK3 DRC3 DYNLT1 DYNLT2 DYNLT3 EFCAB10 ERMAP ERMARD ERRFI1 EWSR1 EXO5 FAM9C FHAD1 FHIP1B FLG GBP1 GIPR GK5 GLTPD2 GP1BA GRAMD2B GSTT2B H1-0 H2AJ HFE HLA-DRA HOXA10 IFT122 IFT80 IL18BP IMMP1L IRF5 ISY1 ITPR3 KCNJ14 KCNMB3 KCNN4 KIAA0040 KIAA1217 KIF7 KLHL36 KMT2A LAPTM5 LAT2 LGALS8 LHX4 LIF LIME1 LMO7 LNX1 LOXL4 LPAR1 LTO1 LY6G5C LYG2 MAGEA4 MAMDC4 MAP3K4 MARCHF1 MASP2 MCUB MFSD6 MLKL MMP1 MORN1 MT-ND6 MTARC2 MTMR7 MVD MX2 NAAA NOX1 NPEPL1 NRP1 NRXN3 NUDT21 NUTM2G ODF2 OPN1SW PCNX2 PDLIM4 PEX11G PGAP4 PHC3 PHKA1 PHLDB2 PHOSPHO2 PLAC9 PLCE1 PMEPA1 PNISR PODNL1 PRDM1 PRKCI PRPF38B PRSS53 PSMD5 PSME3IP1 PYCARD RBL2 RDH5 RFESD RFFL RNF32 RNF39 RPGRIP1 RSKR RSPRY1 S100A6 SAMD3 SCCPDH SERINC4 SHB SLC13A4 SLC16A13 SLC18A2 SLC25A38 SLC35G2 SLC46A3 SLC51A SLC9A7 SLFN11 SMIM3 SMIM5 SPAG16 SPDYE16 SPDYE6 SPOPL SPRN SRRM5 SUSD1 SYTL5 TAF15 TEKTIP1 TGFB1I1 THBS1 THNSL2 TM4SF1 TM4SF19 TMED6 TMEM163 TMEM216 TMOD4 TNC TNFSF12 TNFSF13 TRIM47 TSC22D1 TSPYL1 TSSK3 TUBA3D TUBE1 TXNL4B UCP3 VAMP1 VAMP5 WDR27 XPA ZNF35 ZNF460 ZNF780B ZSCAN12

Column: 43018_2023_710_MOESM13_ESM.xlsx-Extended_Data_Fig_1-Unnamed_67; 43018_2023_710_MOESM13_ESM.xlsx-Extended_Data_Fig_1-Unnamed_71; 43018_2023_710_MOESM13_ESM.xlsx-Extended_Data_Fig_1-Unnamed_75
Genes (220): A1BG A1CF A2M A2ML1 A3GALT2 A4GALT A4GNT AAAS AACS AADAC AADACL2 AADACL3 AADACL4 AADAT AAGAB AAK1 AAMDC AAMP AANAT AAR2 AARD AARS1 AARS2 AARSD1 AASDH AASDHPPT AASS AATF ABAT ABCA1 ABCA10 ABCA12 ABCA13 ABCA2 ABCA3 ABCA4 ABCA5 ABCA6 ABCA7 ABCA8 ABCA9 ABCB1 ABCB10 ABCB11 ABCB4 ABCB5 ABCB6 ABCB7 ABCB8 ABCB9 ABCC1 ABCC10 ABCC11 ABCC12 ABCC2 ABCC3 ABCC4 ABCC5 ABCC6 ABCC8 ABCC9 ABCD1 ABCD2 ABCD3 ABCD4 ABCE1 ABCF1 ABCF2 ABCF3 ABCG1 ABCG2 ABCG4 ABCG5 ABCG8 ABHD1 ABHD10 ABHD11 ABHD12 ABHD12B ABHD13 ABHD14A ABHD14B ABHD15 ABHD16A ABHD16B ABHD17A ABHD17B ABHD17C ABHD18 ABHD2 ABHD3 ABHD4 ABHD5 ABHD6 ABHD8 ABI1 ABI2 ABI3 ABI3BP ABITRAM ABL1 ABL2 ABLIM1 ABLIM2 ABLIM3 ABO ABR ABRA ABRACL ABRAXAS1 ABRAXAS2 ABT1 ABTB1 ABTB2 ACAA1 ACAA2 ACACA ACACB ACAD10 ACAD11 ACAD8 ACAD9 ACADL ACADM ACADS ACADSB ACADVL ACAN ACAP1 ACAP2 ACAP3 ACAT1 ACAT2 ACBD3 ACBD4 ACBD5 ACBD6 ACBD7 ACCS ACCSL ACD ACE ACE2 ACER1 ACER2 ACER3 ACHE ACIN1 ACKR1 ACKR2 ACKR3 ACKR4 ACLY ACMSD ACO1 ACO2 ACOD1 ACOT1 ACOT11 ACOT12 ACOT13 ACOT2 ACOT4 ACOT6 ACOT7 ACOT8 ACOT9 ACOX1 ACOX2 ACOX3 ACOXL ACP1 ACP2 ACP3 ACP4 ACP5 ACP6 ACP7 ACR ACRBP ACRV1 ACSBG1 ACSBG2 ACSF2 ACSF3 ACSL1 ACSL3 ACSL4 ACSL5 ACSL6 ACSM1 ACSM2A ACSM2B ACSM3 ACSM4 ACSM5 ACSM6 ACSS1 ACSS2 ACSS3 ACTA1 ACTA2 ACTB ACTBL2 ACTC1 ACTG1 ACTG2 ACTL10 INPP1 INPP4A INPP4B INPP5A INPP5B INPP5D INPP5E INPP5F INPP5J INPP5K INPPL1 LMTK1
